Paper: PMC11061328
Source: Rummagene, which extracts columns of genes from supplementary tables. Genes are given as human symbols even where the study used another organism, and not in the table's order.

Column: main.nxml--Cell_surface_marker
Genes (5): ITGA6, THY1, CD34, MME, CD38
